Paper: PMC3272435
Gene lists read by software from the paper's tables and supplementary files (Rummagene). Names were converted to human gene symbols, whatever the organism studied; row order is not kept.

Column: NIHMS36376-supplement-2.xlsx-S4-Unnamed_1
Caption: A total of **1**
Genes (11): ABCA7, ARID5B, BIN1, CD2AP, CD33, CLU, CR1, EPHA1, MS4A4E, MS4A6A, PICALM

Column: ukmss-36376.pdf-2-PRSS16
Genes (9): ANK3, CACNA1C, HLA-C, NCAN, NOTCH4, NRGN, PBRM1, TCF4, ZNF804A
